Paper: PMC7254483
Gene lists read by software from the paper's tables and supplementary files (Rummagene). Names were converted to human gene symbols, whatever the organism studied; row order is not kept.

Column: txaa045.nxml--Unnamed_0
Caption: Likewise, gene transcript abundance of tight junction protein genes [occludin (OCLN) and claudin-3 (CLDN3); **Table 10**]  Effect of LA and a prototype Lactobacillus acidophilus FP on RNA abundance of tight junction proteins and cytokines in the jejunum and ileum*,†,‡ItemJejunumOCLNCLDN3IleumTNFαIL-6IL-10IL-17IL-22
Genes (6): CLDN3 IL10 IL17A IL22 IL6 OCLN
